Paper: PMC7483748
Source: Rummagene, which extracts columns of genes from supplementary tables. Genes are given as human symbols even where the study used another organism, and not in the table's order.

Column: 42003_2020_1233_MOESM3_ESM.xlsx-Supplementary_Data_11-Unnamed_6
Caption: Supplementary Data
Genes (205): H1-4 VKORC1 PHKG1 KBTBD7 IDH3G PELI3 RNF20 PGLYRP4 PTPRC MYDGF HAO1 NLRP6 GPBAR1 S100A14 ALKAL1 UBE2T UXT NEDD4L RNH1 DOHH SHANK2 GPLD1 GFRA3 KDSR DRAP1 UBL4A SLC9A7 RANBP2 BCL6B GAL ZNF554 ALDOB PHLPP1 LAD1 RNPEP RANGRF CCBE1 ABTB2 BLTP3A HMBOX1 KLHL7 RPS20 SERPINB11 CUTA TTF1 DPP3 TSPAN32 LMNB2 LTAP1 PDHX DNAH2 CEND1 DST TWNK EIF3C PTPN7 CACNA1D PLXNC1 TRIM44 CFL1 CNOT6L FGG MRPL21 GATD1 HIF1AN LSP1 SRSF3 ELF3 GDNF CD2BP2 SPTBN2 SERPINB7 SLC18A1 LPL NAV1 ABHD14B OVOL1 KCTD2 PHC1 LRRC56 NPY2R NFYA KBTBD6 UBXN6 TRIM65 KDM6B DENND1B IKBKG RNF222 AP5Z1 PHB2 TBXA2R SCD MUC2 GRIN3A EPS8L2 BCAP31 ITPRIPL1 F8 RAC3 APOBEC2 POMT1 TNNI1 PZP SEC31B HRAS CDC14B PPP1R12B ZCCHC2 SFMBT1 CASP6 DHCR7 TSSC4 IRAK1 APOBR CCDC138 GAD1 A2M SUCLG2 C1RL TRIM38 SLC29A4 PLA2G12A STARD7 VPS4B DOT1L ACTN3 CFAP65 RABIF PTDSS2 FEM1A SERPINB5 MYL11 PIAS4 TREML1 NTN1 SPACA5 CYB5R1 EXT1 HCFC1 ZNF189 CCDC137 PDE6A CAT ST18 KCNQ1 ATP2B3 PMAIP1 TBC1D25 G3BP1 KAT8 ZNF48 ATP2A1 NTRK2 MVP NECAP1 NUP210L ST6GALNAC2 ATN1 RBM46 CTSD ZNF510 SNTG1 H1-3 CAPRIN1 FOXJ2 LRIT3 BUB1 CACNA1S ANKRD28 BAK1 CALN1 TALDO1 FRAS1 AIP PFN1 MRGPRF HPSE2 IGFBP2 PCMTD1 COL14A1 SERPINB10 PAMR1 IGFBP5 CRADD LRFN2 ADCY2 RPTOR UNC93B1 DEAF1 FTSJ1 MAP2K2 ACOXL ZNF316 FAM50A ENO3 KCTD20 PPP1CA RRP9 MLN PLXNA2 INTS15 RNF216 COX6A2 USP11
